Paper: PMC6963791 (part 2 of 3)
Gene lists read by software from the paper's tables and supplementary files (Rummagene). Names were converted to human gene symbols, whatever the organism studied; row order is not kept.

Column: mmc4.xlsx-STable_3A-Unnamed_4
Caption: 18 coordinately expressed gene programs associated with distinct biological pathways and/or processes (Figure 3A; **Tables S3**)  Table S3. WGCNA ICGC Modules, Related to Figure 3
Genes (452): SRSF2 LPCAT4 UGGT2 BEST4 PNPLA7 TREX2 CAPN8 CC2D1A C2orf92 AQR CCDC136 ZMAT1 FAM156B WDR90 ZNF600 SLC12A9 TRAF1 TMC6 SEC31B GARIN1A PHYKPL MAN2C1 CACNB1 PAN2 DNHD1 RAB40C ANKHD1-EIF4EBP3 SPTB IDUA MROH7 ORMDL1 ZNF730 TMC1 NPIPB6 IKBKG CTRL RAPGEFL1 YJU2B RHPN1 TMEM259 C19orf18 CFAP70 NOP2 SGK2 NPIPA5 TLE2 TBC1D3 AMDHD1 AGAP5 ZNF276 UNKL URGCP NPIPB4 SMPD4 PIGL VAMP1 ILF3 ITGA7 AMY2B CDK10 SRCIN1 KCNAB3 TJAP1 CYP4F12 MAST2 PABIR3 CYP2D7 SPG11 MST1R SLC23A3 BBS5 MUTYH RUFY4 ZNF799 NAPSA PILRB PARP10 ATAD3C PABPC1L CDH24 LENG8 RBM19 GDI1 KCTD13 AMT ZNF90 DDX51 PLA2G4B DCST2 TTC13 SLC7A9 EFCAB13 QRICH2 CSAD P2RY11 JMJD7-PLA2G4B HCN3 VN1R4 GSDMB ZNF700 FHIP1B PRPF40B ATOSA GTPBP3 CEACAM19 TFAP4 ABCA13 ZNF44 PLCH1 LMNTD2 PTPRM HGFAC ADHFE1 CTBP1 ALB PHKG2 LPIN3 CAPN3 USP34 MYO19 AHI1 POU5F1 FAM86B1 WDR97 MSANTD2 SLC25A27 ANKAR MIGA2 FAM229A RANBP17 MSH5 SLC26A1 MDC1 FBXW10B CAPN15 ULK3 CCNO KMT5C DIP2A ZNF337 VPS52 NPIPA8 AGAP4 TAS2R5 MS4A4E MBOAT1 RBM39 C2CD3 LRRC37A3 YBX2 ICA1L NUMA1 ITGB1BP2 GPCPD1 PRKRIP1 KCNJ16 ZNF75D SYNE2 DPY19L2 DCAF15 TCIRG1 PPP1R13B ARHGAP33 SPPL2B CALML6 LTB4R ZDHHC11 TNFRSF25 TEKTIP1 ZNF76 CFAP91 USP36 GAK TTLL3 EZH2 CLCN2 NPIPB8 GTF3C2 TTC34 SRSF5 TLCD3B TRIM66 MATCAP1 SFSWAP ENGASE CLCNKA RCCD1 RRM2 VWCE ZNF335 AGBL2 DGCR8 PAQR6 PCNX2 SPG7 NPIPB5 TARBP1 PHKA2 ZNF117 SZT2 SH3RF2 POLG ITIH4 KIFC2 SUPT7L DCUN1D2 SH2B1 ZNF341 UPK3BL1 ZGRF1 NEURL4 IP6K2 SLC25A29 SF3A2 STK11IP TRMT1 MYO15A SPATA6L ADAMTS13 ANKRD10 GOLGA6L4 HERC2 SAPCD1 MRM1 POU6F1 WDR59 MORN1 SIRT3 ADAT2 ATP6V1C2 PIGG ZNF354B FBXL8 ANKRD23 ANO9 APBB3 AGAP6 FANCA LAT FLYWCH1 MAP3K14 NR6A1 TUBGCP6 TUBB8 NRF1 EPOR TXK MTA1 PLEKHH1 CCDC40 ADCY4 SGSM2 GBA2 TBX19 EME1 OBSCN IQCN LEAP2 TBC1D3F MYO15B CLEC2D LRGUK CPT1B PRR22 FAM111A CLDN15 NBEAL2 NOD1 UCP3 PLXNB1 SPTBN5 GON4L CAPRIN2 PRPF3 CHD3 NUP42 PLCE1 ARHGEF39 UCN TNFSF14 MAPK15 TMEM175 C21orf58 MSS51 CELF6 THUMPD2 FAAP100 LSMEM1 DPH7 DNASE1 IL12RB2 H4C9 ZNG1F WDR27 NPIPB3 PASK TRIM74 DHX34 UNC5CL HELLS CATSPER3 STRC DMPK ZNF789 AP4B1 CYTH2 KMT2B PIF1 GSAP SRSF6 FBF1 THOC2 PLIN5 UNC80 ARMCX4 SAFB NOL8 KAT2A PIWIL4 SETD6 RTL8A PROCA1 GDPD3 CACNA1F NPIPA1 RHBDF1 COPS7B KIF24 NPEPL1 IFT140 TEPSIN POU2AF3 PTPN18 MYO9B WDR91 KNTC1 RAD54B R3HDM2 ATN1 NRBP2 POLM ABCA5 DRD2 ASIC3 MYCBPAP CHKA GABRE TNK2 CROCC NCBP3 MBD6 KIF12 GDF9 GABBR1 SLC4A5 SS18L1 MZF1 HPX PRR4 GGA1 GOLGA6L9 GAN CFAP47 DNAH17 RAD23A SPATA20 DZANK1 AVIL DOC2A FAM227A MAMLD1 PATL2 BTBD2 SPDYE6 SCNN1D CCDC18 ARMH1 ATP13A1 DRC4 GCNA EME2 CDRT4 DNAH1 TRIM73 ENO3 FBXL6 DDX42 RIMKLB AAAS PIDD1 POLN GRK4 TRMT10B VPS13D ARK2C MCIDAS LMF1 NR2E3 SHROOM1 HDAC7 TAF6L PCSK4 ZC3H18 CEP295 D2HGDH NSUN7 NADSYN1 ATG16L2 COL28A1 SYNDIG1L UPF3A RDH5 SSH3 SMTNL1 PRSS53 DDX39A ANKRD36 WDR6 COLQ NPIPB11 HNF1B PLA2G6 SERPINI2 AGAP9 XRCC3 LRRC39 DAZAP1 MAP3K12 C1orf159 ATP2A1 ENOSF1 CENATAC POLE CYP2D6 SLC25A14 ZNF783 SAA4 ACIN1 SFPQ CEP192 INTS6L ATAD3B PRELID3A SULT1A2 NEB DNM1 MLLT6 SLC26A6 CPNE7 ZNF141 CATSPERB CATSPERH

Column: mmc4.xlsx-STable_3A-Unnamed_5
Caption: 18 coordinately expressed gene programs associated with distinct biological pathways and/or processes (Figure 3A; **Tables S3**)  Table S3. WGCNA ICGC Modules, Related to Figure 3
Genes (210): SLC1A5 C2CD2L NQO1 TK1 ATAD3A AMDHD2 HNRNPAB IRAK1 DHRS3 TM4SF1 JPT1 POLR3H H3-5 ERP44 FTSJ1 VPS4A CDKN2D H2AC18 PPIF H2AX TNNI2 TRIB3 IMPA2 RNF113A IL15 ABHD11 CARD9 ENO1 CDC42EP2 ARF1 CEBPD TMEM62 NOC2L TMEM50A PPP6R2 RANGAP1 CD47 OSGIN1 SLC2A8 CHMP4B CHAF1B ATP6V0C EMD SLC10A3 SFN SLC25A5 ARPC5L DNAJB12 KRT19 H2AC19 PRKCZ TRAF2 IFITM10 CLN6 MED27 SLCO4A1 PKP3 NDOR1 REM2 EFHD2 SYNGR2 NUTF2 CRB3 ACOT7 CPTP TNIP2 CHPF2 MAPKAP1 PTP4A2 SCAF1 SH3GL1 TAGLN2 ESRRA FPGS PHF19 RANBP1 SLC35F6 SRI ARHGEF16 KRT8 FEN1 SEC16A ARL8A DDX28 SELENOS PHLDA2 RHBDD3 GIPC1 SDF4 LCN2 UNC93B1 NF2 RAB1B TBC1D1 RCE1 IMPDH1 ZNF408 SDCBP2 DAPK3 IER2 SH3GLB2 SUV39H1 MECP2 ZDHHC24 UBALD2 SH2D3A TPRN UBE2K BIRC5 PAX6 TACC3 ARRDC1 DENND1A TPD52L2 EIF1AD PMPCA CARD19 ARHGDIA EDC4 SLC9A1 PEX14 NECTIN2 EOLA2 NSDHL PMM1 MED10 H1-10 SLBP SMS CHD2 TRIP10 EIF4G1 RPUSD1 DHX38 DUSP3 MT1X MTHFD1L CDK11B ATF4 ING2 RER1 PDF CLSTN1 TOR2A S100A14 BNIP1 KRT18 MAPK3 UFD1 UBE2J2 RIN1 SBF1 SLC27A4 SLC35B1 GDF15 MT2A REEP4 ZNF622 PNPLA2 EWSR1 TOMM40 WDR5 CLDN4 EXOSC6 MYO5B TMEM222 H3C15 BAIAP2 NEDD4L SLC66A1 SLC3A2 RAB5IF B3GNT4 EIF4A3 CLPTM1 GMPS CCDC9 H3C14 COMMD9 TMC6 CST6 MAP6D1 YDJC PLXNB2 BLOC1S4 CDK9 PSMD7 ATP6AP1 OTUB1 TMED9 UBE2L3 PSMD6 BID FBXW5 PIP5KL1 HMGA1 AP2M1 ZMYND19 SLC25A1 SNRPA1 MAP7D1 CLPTM1L UBALD1 RELB ZYX DEF8 RHOV NAA60 DGKZ GRK6

Column: mmc4.xlsx-STable_3A-Unnamed_6
Caption: 18 coordinately expressed gene programs associated with distinct biological pathways and/or processes (Figure 3A; **Tables S3**)  Table S3. WGCNA ICGC Modules, Related to Figure 3
Genes (79): CFAP53 DRC1 FAM81B NEK5 EFHC1 FANK1 CFAP157 CCDC30 TP73 CFAP126 LRRC23 ENKUR TTLL9 EFCAB12 CIMAP3 RIBC1 LRRC46 TEKT2 CFAP73 ANKMY1 CFAP90 DNAI1 ZBBX EFHB TOGARAM2 CIMIP5 SPATA17 CCDC24 SPAG8 FOXJ1 CFAP45 CFAP43 CFAP144 ZNF487 SPAG17 DNAH7 MDH1B DNAH12 CFAP96 ARMC3 DNAI7 SPEF1 CDHR4 RSPH9 TEKT1 NPHP1 ZMYND10 CFAP276 CFAP210 ZDHHC1 RIIAD1 EFCAB10 TPPP3 TSNAXIP1 CCDC81 CIMIP1 DNAAF1 ENO4 CFAP69 DLEC1 TMEM190 WDR93 CCDC17 PRR29 CFAP100 CDHR3 CLXN C6orf118 DRC2 CEP126 C1orf87 WDR19 DYNLRB2 CFAP107 MORN5 ODAD4 DRC3 RSPH1 ODAD1

Column: mmc4.xlsx-STable_3A-Unnamed_7
Caption: 18 coordinately expressed gene programs associated with distinct biological pathways and/or processes (Figure 3A; **Tables S3**)  Table S3. WGCNA ICGC Modules, Related to Figure 3
Genes (80): ZNF316 LPP TUG1 BOD1L1 NR2C2 ZNF107 PLEKHA7 RLF KDM5C MAN2A2 ANKRD52 KHNYN LMTK2 ARHGEF11 DICER1 ANKRD28 U2AF2 KIAA1958 ARHGEF17 RICTOR NBPF20 DYRK1A EP400 SRRM1 USP24 SRCAP ATXN7 MATCAP2 ZNF236 ZNF142 SREK1 ARHGAP11B PLXNA1 MTSS2 TOPBP1 GCN1 GSE1 CLCN6 KATNIP SPEN AFDN KANSL1 DLG5 PHF12 KMT2D NPEPPS ENTPD4 TIMM23B CNNM4 GIGYF1 LMO7 ZNF326 NUP188 SLC25A36 ZNF280C EHMT1 ASAP2 MYSM1 SETD5 UBN1 ZXDC HMGXB3 RNF44 CRAMP1 USP7 BAZ2A PRR12 ZNF26 HIVEP2 LARP1 UBAP2 PIP5K1A CCDC82 CCDC93 NBPF11 DCAF5 RNF40 SRGAP1 CDK12 CEP135

Column: mmc4.xlsx-STable_3A-Unnamed_9
Caption: 18 coordinately expressed gene programs associated with distinct biological pathways and/or processes (Figure 3A; **Tables S3**)  Table S3. WGCNA ICGC Modules, Related to Figure 3
Genes (268): CCDC47 BCL2L1 PTPRK KRR1 GMEB1 ETV6 TUBA1C ZDHHC9 MID2 ATP6V0A2 SNIP1 WDR26 ABTB2 MIDEAS BAG5 PPP1R2 DENND1C ITGB8 PCYT1A QRICH1 SF3A1 PRRG1 DPP8 RSRC2 TGM2 PTPRJ CBFB ZNF800 PPL GRAMD2B RLIM VPS33A PPP2R1B TES PPP2CA SUN2 KLHL36 SET TFRC CCNYL1 PELI1 FECH TAB3 KMT5A FGD4 FOXJ3 AMOTL2 CAMSAP1 OTULIN SUSD6 TRAF6 SACK1D SETD1A KLHL15 BACH1 USP16 CRIM1 PHLPP2 BLTP3B PIP4K2C SRSF10 ARAP2 HIF1A SESTD1 CCDC85C RNF19A PXN THAP12 DDI2 BCL2L2-PABPN1 BRPF1 KDM2A CYLD IDH3A ZNF805 GTPBP1 ERN1 KLF5 LARP1B AKIRIN1 TRAPPC10 POLR2B ING3 ZNF687 NAMPT ARRDC3 HNRNPH2 GFM1 AK4 JOSD1 PRELID3B DAZAP2 MCL1 PPM1A AGO2 ZNF319 OSMR MYLIP HDIP1 SHROOM3 SPTAN1 MBNL1 MLXIP WWTR1 SMAD3 RAB11FIP2 SAMD8 FHIP2A UBE2D1 IFT57 CDKN2AIP MYH9 ADNP2 CLINT1 TANC2 DHX15 CREBRF WHAMM MED13 B4GALT5 PTPN1 FOSL2 VCPIP1 GNA13 PPP1R15B TAF5L CXorf38 AFAP1 PCDH1 TRAF3 PPFIA1 MAPK9 VAPA EDEM1 RELL1 EAF1 MAFG CPEB4 CHMP2B RAB35 RAB22A BNIP2 VAMP7 PTBP3 FEM1C ZXDB DDX5 YAF2 SMG1 TRIO WWP1 CAMK2G APLP2 FEM1B LACTB2 CMPK1 PSMD12 RGPD5 TJP2 NCOR2 AP5B1 FGD6 GNPNAT1 MARK2 LRP10 ETF1 PDCD10 ELK4 ZFAND3 LRRC8A KCTD9 MIEF1 LRP8 OSGIN2 TXNRD1 PSME3 CUL5 NDEL1 FRMD4B NAF1 STAT3 MAPRE1 ANKRD33B NIPA2 KLF3 SLC12A2 ARHGAP23 APOOL FBXW2 ZNF592 BCL9L SAV1 DENND1B CRTC3 STK26 ARHGAP29 FNDC3B SRP72 RAF1 MYADM GNB1 ZBTB21 SASH1 TMEM33 FAM76B RNF139 IRF2BP2 AHR SLK OSBP SCAF8 KPNA4 NFKB1 RAB43 PDP1 SP2 PNO1 TADA2B TSR1 KRT80 USP14 N4BP1 MAP3K9 ASAP1 ZMYM5 TENT4B WDR43 KLHL11 USP38 MTMR12 FRK KHSRP RAB5A ZZEF1 PPP6C ATP11A GCLC ZBTB43 ELF4 STAU1 TBK1 AGFG1 MAP2K1 ARIH2 PHAX RAP2C NCOA7 PCDH7 SNX18 PATL1 NAA50 KLF10 PLK2 RAD18 ARK2N HAUS2 TRA2B ESYT2 KCNK1 RREB1 DLAT PHACTR2 CHMP1B RAB7A WIPF2 ZNF639 KCMF1 FHIP1A

Column: mmc4.xlsx-STable_3A-Unnamed_10
Caption: 18 coordinately expressed gene programs associated with distinct biological pathways and/or processes (Figure 3A; **Tables S3**)  Table S3. WGCNA ICGC Modules, Related to Figure 3
Genes (72): PTPRS REV1 DENND4B KLHL17 NKTR PKD1 SRSF11 SF1 ARHGAP27 MAPK8IP3 LY6G5B TBC1D3H MAU2 MPP3 FHIP2B ZMIZ2 DDX55 TSSK3 SIN3B CEP152 PLEKHG5 ZCCHC8 FMC1-LUC7L2 MAPKBP1 RSKR ANO8 NBPF11 TNRC6A PLXNA3 PTBP1 ZNF841 CPSF7 TBC1D8 NBPF9 BTBD19 PNN ASXL1 CHD1 NFATC2IP KANSL3 TSPYL2 GOLGA8B INPPL1 CDK11A DOT1L BICRA HNRNPH1 CCNL2 ULK1 AKAP17A INO80D DMTF1 MC1R ITPR3 REXO1 FAM156A GGA3 DDX11 PPP4R3A ZNF512B UVSSA FNBP4 STX16 TCERG1 LTB4R2 TAF4 TAF1C TBC1D3G FCHSD1 RNF207 ZNF195 CBFA2T2

Column: mmc4.xlsx-STable_3A-Unnamed_11
Caption: 18 coordinately expressed gene programs associated with distinct biological pathways and/or processes (Figure 3A; **Tables S3**)  Table S3. WGCNA ICGC Modules, Related to Figure 3
Genes (322): INTU MMUT TCAF1 ANGEL2 THUMPD1 NSL1 CEP44 ZNF146 ZNF354C PRDM5 ERI2 FKBP9 SACM1L MTREX ZNF302 ZNF140 IFT81 PRKD3 BTRC ESF1 CEP290 ZNF25 ZNF605 CMTM1 SLC35F5 ZNF37A CSTF2T RASSF9 DISP1 INTS7 MINPP1 ZNF680 IWS1 PPWD1 VASH2 C2orf15 CDC40 TRMT5 ZNF33A TNFRSF19 IFT70A IL17RD FNBP1L ZNF518A ZNF510 RNF111 SPRY1 ZMYND11 ARB2A SCYL3 HERC4 CCDC121 ZMYM3 ZBTB8A TSPYL5 CASP8AP2 ZNF500 NIF3L1 KIAA0753 MPDZ INTS6 ZBED5 PDE7A TRDMT1 ATAD2B ZC3H11A PAPOLG PNMA8A FASTKD2 NUDT12 FANCF FAM117A AGPAT5 ORC2 NEMP1 ZNF610 LRP6 ZNF512 PCMTD2 DSTYK TRAK2 GTF2E1 WDR35 SPEF2 VPS50 RBM43 ZNF184 ZFYVE16 ZNF181 WDR48 ZFYVE9 RBBP9 KLHL27 LRIG3 FAM8A1 TDP1 TRMT13 C2orf42 PRMT6 CENPQ ZNF320 PFKM ZMYM2 ZRANB3 PTCD2 DCLRE1A ZBTB14 RAB2B ZNF227 SLF2 ZNF711 GOLPH3L GORAB EDEM3 MXI1 PPIL4 SNAPC3 BBS10 IRAK1BP1 TGFB2 EFCAB7 VIPAS39 ZNF616 ZKSCAN4 XPO7 STXBP4 TRIM4 EYA4 COL4A5 ANKRD26 MECOM ZNF22 ZNF619 TCEANC2 PPIP5K2 ZBTB26 KANSL1L GTF2H1 ZNF429 RAD17 ZNF415 WLS RPS6KA5 ZFP90 ZNF112 GEMIN5 CAP2 CIPC GOPC TEX9 RNF146 ANKRD46 DHFR2 ZFP1 SUDS3 SLC39A10 SLC30A6 PREPL ZNF561 MED20 MBTD1 C2CD5 ACVR1B ZNF549 SCAMP1 MON2 ZNF627 FBXL2 KDM5B BLTP1 DIP2C HIF1AN WDR33 SLC5A3 TOB2 C1orf74 RBBP5 TBCK ZNF45 SNAPC1 C10orf88 SESN3 TAF5 DYNC2LI1 SHQ1 SPIN3 FAM161A LARS2 LDB1 PEX19 TVP23C-CDRT4 KBTBD7 RPS6KC1 SLX4IP TGDS RIC8B ZNF10 ARL6IP6 ZNF223 FIGNL1 GTF3C3 CCDC66 CRISPLD1 ZNF253 TMEM237 MPHOSPH8 TRMT1L AXIN2 MTNAP1 ZC3H10 RPE TXNDC16 STON1 PBX1 AMN1 ZNF391 PUS10 RNF144A NEK9 KLHL14 CACHD1 GPR75-ASB3 SP4 WDCP MSH3 DENND11 FAM220A LCLAT1 SAXO6 ZNF615 SRBD1 ZNF235 POLR3B CARF SPATS2 TOGARAM1 ZNF594 AGGF1 BCORL1 NAP1L3 ZNF772 NPAT DIXDC1 ZNF2 TRIM5 TIA1 DNAAF10 ZKSCAN3 EXD2 ABRAXAS1 KRIT1 EPM2AIP1 TTC5 PEX12 ZNF248 PIGM GPRASP3 LIG3 NUCKS1 ZNF19 ZNF189 ZNF197 ZKSCAN7 EHBP1 CWC22 AMACR TTC28 ROR1 SLFN12 ZNF250 SENP7 NICN1 SF3B1 INSIG2 EXTL2 OSGEPL1 ZNF254 GPAM XPO1 TTI1 SPAST DARS1 PCNX4 CILK1 CRYZ SMC6 NOC3L UTP25 WDR89 ZNF445 CEP68 ZNF225 ANGEL1 WNT5A ZMYM4 DZIP3 ZNF155 SWT1 TWSG1 OBI1 PTCD3 ZNF501 ZBED8L CDK19 NABP1 MEX3A DACH1 CEP83 CASD1 ZBTB12 CDON KLHL23 RHOBTB1 GPATCH2 MED21 ZNF234 UBTD2 TSLIG2 MGA RBM5 TMEM67 TRIM68

Column: mmc4.xlsx-STable_3A-Unnamed_13
Caption: 18 coordinately expressed gene programs associated with distinct biological pathways and/or processes (Figure 3A; **Tables S3**)  Table S3. WGCNA ICGC Modules, Related to Figure 3
Genes (518): COL5A2 PPP1R3B SNX29 CILP SFRP2 NID1 LOXL2 SPOCK1 PROCR CCN4 ZEB1 GJA1 CPQ PCDHGA12 CAMK2D UBL3 FNDC1 PTPN21 NEK6 PXDN RAP1GDS1 GJB2 SCT TCEAL7 TENM3 EVC SPRED1 LRRN4CL NT5E IL33 TBC1D4 GREM1 AMOTL1 PRICKLE2 ZNF175 PMP22 IGFBP7 VSTM4 LIX1L ADGRL4 MEX3B CREBL2 PDGFRL EDNRA GALNT1 NKD2 ESM1 ITM2A FKBP14 GRK5 COL11A1 BPNT1 MMP14 SCG2 DCN PDGFB MYLK CYGB POGLUT2 ARHGAP31 ALDH1L2 ARHGAP28 FNIP2 CRISPLD2 LOXL1 SGPP1 TSPAN5 SFRP4 MALT1 GLI3 SHROOM4 GPR161 MEDAG VEGFC EHD3 PDGFD GPR176 PALM2AKAP2 RAB29 FMOD LRRC17 CLMP EPDR1 VGLL3 CHSY1 PCDH18 ITGA11 ETV1 ATP10D EMCN EMILIN1 PAFAH2 DLL4 SDC2 OMD MYCT1 SH3PXD2A CTSK TSPAN18 ZNF469 TCF4 C1QTNF5 PALLD HEPH DPYSL2 F2R TNFAIP6 PTGER3 CNN1 CLDN11 KLHL8 TNC PRRX1 ENTPD7 SH3PXD2B RUNX2 CALD1 RFLNA CDH5 INPP5F NREP CELF2 SPECC1L PLXNC1 ELK3 KIF26B ADGRA2 SH3BGRL PTPRD STX6 FZD1 BMERB1 MGAT5 CHSY3 TRAM2 SNAI2 HAS2 TAGLN PTPRB PIGV ADGRF5 LMOD1 GALNT10 PRKG1 TMEM200A SERPINF1 FGF1 ANKRD50 IRAG1 CSGALNACT2 FBN1 COPZ2 COMP ITGA1 RAP2A TNFSF4 NTM ALDH1A3 CNPY4 GSDME CEMIP COL5A3 FRMD6 PLPP1 TXNDC5 RGS5 ECM2 APCDD1 AXL ADH1B COL6A1 RNF20 ADAMTS10 FILIP1L P4HA3 ANGPT1 THBS2 GLT8D2 ANKRD44 HAPLN1 MSC RGS1 ACTA2 DACT3 SSC5D ECSCR CAVIN1 LOX FERMT2 COL3A1 KCNJ8 CCPG1 C1QTNF1 MRAS SERPINE1 TIMP3 TSLIG3A LUM OLFML3 ATG4C CEP170 ANXA6 KCTD20 DEPDC7 COL1A2 SULF1 CD34 TGFB3 ANTXR1 EDIL3 ZNF697 JAM3 WBP1L SORBS2 MMP2 FMO1 TMEM119 CTHRC1 BMP4 LAMC2 MAPRE2 FKBP7 TENM4 FIBIN BGN CTSO RAMP2 SPARCL1 DPT ABLIM1 CALU INHBA LHFPL6 GPX8 BCL6B KIF3C MXRA5 COL14A1 MSRB3 ASPN SEMA3D CPZ TMEM158 IL1R1 SEMA3C COL8A1 HTRA1 TDO2 IGFL2 SPARC NID2 IGFBP4 KCNE4 COL16A1 FLT1 DLC1 FGF7 AEBP1 MMP11 KIAA1586 COL15A1 ACKR3 CALCRL NKX3-2 TMEM204 RNFT1 COL4A1 FMNL3 FEZ1 AIDA LPAR1 ACTG2 HELQ DACT1 CILP2 GNB4 CDH11 MMP9 HSPA12B TPST1 MOXD1 EVI5 MFAP1 SOX4 GOLIM4 BBS9 C1S ZNF555 B3GNT9 CSGALNACT1 BLOC1S5 ATP8B2 ADAM12 MFAP2 MMP13 ANGPTL2 CXCL14 NKD1 DIPK1A SPOP LXN WDR41 MTMR6 KDR CRTAP CD248 PLOD2 MXRA8 RGS4 ISM1 GASK1B KATNAL1 APBB2 GFPT2 CXCL12 RASGRF2 CALHM2 HCFC2 PRICKLE1 HIC1 PLAU MN1 C1QTNF3 BNIP3L ADH5 FZD7 MRGPRF LRRC15 ARL5A SEC23A COL12A1 VASH1 SULF2 HOPX COL6A3 PDLIM3 VWF PLXDC2 GUCY1A1 FAM114A1 CHST15 LAMA2 PPP1R12B ZFPM2 PIEZO2 EGFL6 RHOJ LBH COL8A2 CNTN1 ADAMTS4 PPP3CB RNASEL C1QTNF6 DCBLD1 RAB23 GXYLT2 P4HA1 CMKLR2 RIN2 SYTL2 CHPF FBXL7 ADAMTS7 MICAL2 ZCCHC24 CCDC102B LAMP5 CCL11 HMCN1 ANGPT2 FBLN2 SRPX ADAMTS2 AQP1 PODN EXTL3 NAV1 PKD2 PLPPR4 THY1 CLEC14A CCDC80 CPED1 TIMP2 CDK14 RGS16 BBS12 BICC1 ELN JCAD IKBIP ITGB1 EPYC PDPN CHN1 PLXDC1 HEG1 SATB1 IGFBP5 ZBTB4 RABEP1 CNRIP1 SLC12A8 SLIT3 MANBA ARHGAP24 GPC6 SH3RF3 CMTM3 ARMH4 KCTD12 CKAP4 VCAN POFUT4 NUAK1 ITPR1 DIPK2B HTRA3 OLFML1 PDGFRA SH3D19 TBC1D9 CRLF3 PALD1 FBLN1 HSD17B6 ESAM RARRES2 C3orf80 ZNF521 LEF1 EID1 COL10A1 NEXN COL1A1 DCHS1 ANTXR2 GPR68 POLR3D FSTL1 SCARB2 ALPK2 THBS1 PLVAP SMOC2 PMEPA1 MATN3 MFAP4 POSTN TMEM47 CBX1 ZBTB47 ADGRG2 TBC1D2B JAM2 RAMP3 GNG11 COL5A1 SUGCT HYCC1 SUFU TUBA1A SRPX2 TGFBR1 PPP3CA COX7A1 SLIT2 GALNT5 PDZRN3 APOLD1 DOCK4 CERK ETS1 ZBED1 LDB2 MYO1B ENPP1 TM4SF18 ACVR1 LIMA1 FLRT2 CERCAM CX3CR1 ROBO4 NUDT10 C1QTNF7 LTBP2 CREB3L1 RNF24 EEIG2 SYNE1 DKK3 TMEM263 ADAMTSL1 FAP MEIS3 P3H3 ZNF624 ITGBL1 APLNR ZFTA RCAN2 ISLR DYNLT3 VCAM1 DDR2 COL6A2 PRKACB PARVA PDGFRB LAMB1 SPON2 ST3GAL2 PCOLCE COL4A2 PTGIS ADAMTS12

Column: mmc4.xlsx-STable_3A-Unnamed_14
Caption: 18 coordinately expressed gene programs associated with distinct biological pathways and/or processes (Figure 3A; **Tables S3**)  Table S3. WGCNA ICGC Modules, Related to Figure 3
Genes (123): RBM26 MICU3 ACAD11 SLC5A6 ZNF334 PNISR BRD8 S100PBP PPFIA4 VPS13C RUSF1 POLR3E TTC8 CCDC14 TBC1D32 DBF4B BTBD8 RCOR3 FRMD4A CPAP DCAKD ACACB ZNF83 ZNF91 PPP1R9A ZNF493 RBM25 STK36 ZNF202 NCKAP5L YLPM1 POGZ KLHL3 ZNF596 ZKSCAN1 RAD52 AGAP4 TUT4 TMTC4 SYNGAP1 CEP162 POLI LIG4 ZNF558 MED12 RABL2A ZNF182 ZNF43 PGBD2 KICS2 PRPF39 ZNF273 STAT6 DDX17 CFAP44 MAP3K7 RELCH DCUN1D4 CNOT4 UBE2O L3MBTL1 PAN3 MYEF2 ZNF177 ZSCAN32 NUP35 CCDC191 ZC3H4 WDR75 HNRNPU TMEM168 ZSCAN30 RFX3 SLC35E2B CCDC88C C1RL UBN2 TMEM231 CAPS2 SLC25A12 CLK2 SLFN13 FBXO46 TRMT11 TTC14 NAPB CDCA7 TUBE1 ZNF169 OGT EDRF1 PLEKHH2 HYDIN EZH1 ADCY6 ZNF471 TAOK2 PEX1 ZNF3 NISCH ARHGEF10 CLK4 TTC31 MTHFSD RAVER2 ASF1A TUBGCP4 SLFN11 ZNF681 ZNF862 ICE2 ADGRA3 ZNF449 METAP1D KHDC4 ZNF280D TTC21B TRAF5 LRRIQ1 PHC1 ZNF384 SRSF1 HACE1

Column: mmc4.xlsx-STable_3A-Unnamed_15
Caption: 18 coordinately expressed gene programs associated with distinct biological pathways and/or processes (Figure 3A; **Tables S3**)  Table S3. WGCNA ICGC Modules, Related to Figure 3
Genes (153): ARMH3 GBA1 SLC68A1 CRELD2 PSMA6 PTPN6 CBR1 ARPC1B CD72 AP5Z1 PSMA5 CST3 ATP6V1F MCOLN1 GABARAP ATP6V0A1 MRPL37 CFL1 FLII CSTB C5AR2 CATSPER1 EEPD1 ZFAND2A HEATR5A PSTPIP1 AGTRAP NUBP1 RAB20 NFKBIE GTF3C6 CIB1 BAX GSTO1 CARD16 TUBB6 HEXB VAMP8 TWF2 MTMR14 ACP5 PFN1 SNRPD3 SLC39A3 RPS27L SERTAD1 P4HB ATP6V0E1 NAGPA PSMA4 GLA ARSA S100A11 EMC7 PSMC3 USP15 RNASE1 GLMP CYB561D2 DBI MYL12A BLVRA CLIC1 RNH1 SLC15A3 C18orf32 RAC1 BLVRB PBDC1 EIF4A1 PDXK FXYD2 RRP7A PYCARD THOC5 OAZ1 FAM89B BCL7B FABP5 VMO1 POMP ACTB CTSA TRAPPC1 ICAM2 ARHGAP22 GRN MAN2B1 NAGK METRNL TRPM2 SLC61A1 POLD4 OVCA2 ABHD12 NPC2 HEXA MYDGF GNG5 ATP6V1E1 TMSB4X PSMA2 OS9 CALHM6 SERPINB6 BATF SDS NEURL2 CAMK1 RILP C1orf122 EIF5A B3GALT4 OCIAD2 MSRA NUCB1 TSPO ARPC3 TNFSF12 SRA1 GPX1 RNF130 PRDX1 ATP6V0B PKD2L1 MPDU1 NTAN1 SMPD1 IFI35 TMEM11 GPX4 SLC35D2 PSME1 PRR13 IGFLR1 GNPTG NQO2 FTH1 SNX8 ORAI1 NCLN SDF2L1 EIF1 DERL2 DYNLT1 PPIA CCM2 STX4 S100A6 NR1H3 HAAO CHMP6 TIMP1

Column: mmc4.xlsx-STable_3A-Unnamed_16
Caption: 18 coordinately expressed gene programs associated with distinct biological pathways and/or processes (Figure 3A; **Tables S3**)  Table S3. WGCNA ICGC Modules, Related to Figure 3
Genes (1408): POLR2J HAUS7 MZT2A COX7A2 RPL35 NDUFA3 TMUB1 EMG1 NDUFB1 DPM3 NUTM2D RPF2 RPL7A LSM5 PPP1R35 MRPL57 CHCHD5 TMED3 ZNF625 RPS4X POLR1D NOP16 MTCP1 LENG1 TCEA2 PAAF1 ZNF444 SCNM1 EXOSC1 CCT7 NDUFAF3 MRPS5 MAD1L1 CUEDC2 NDUFS3 MGST3 GALK1 BLOC1S1 TNNC2 LRRC73 SHKBP1 ANXA11 TXNL4A THAP3 PSMA7 SDSL NFKBIL1 MTRES1 ARL2 RPL3 CAPN12 JOSD2 RPL9 FLNA CCDC85B MRPL12 COMMD9 BAG1 DEAF1 NUDT17 PYM1 UQCC5 RHOU NDUFAF4 ACAD10 CUL3 NEDD8 TXNRD2 DHRS7B ARMC7 TIMM8B SF3B2 BCAT2 AURKAIP1 EML3 RPS15A MRPS6 ANTKMT HDDC3 ADISSP ATP5MC1 NR2C2AP HOMEZ TMEM18 MDH2 FKBP8 C22orf39 MRPS11 ATP5F1E MRPL47 MRPS7 RPL41 COPRS INAVA MDP1 GTF2IRD2 LAMTOR2 POLD1 PRPF19 STUB1 RPL36A-HNRNPH2 MOK SMIM22 COQ4 RPL30 TSSC4 CYBA C18orf21 SDHAF2 GLRX2 AP2S1 POMZP3 PGPEP1 WDR53 SAXO5 HCFC1R1 RRP1 HSPA4 GNMT PPP1R16A GPR108 COA3 COMMD7 TRAPPC6A VAC14 TUSC2 PSMG3 CHADL CCS RPL36AL ATRAID PSMD1 NELFE NUDC PAFAH1B3 UQCRC1 BRI3 RPS2 TPT1 CLPP SERTAD3 THYN1 TRMT112 SERF1A EIF3CL MRPL28 BRD7 PIH1D1 CAMTA1 HNRNPA1L3 PIN1 PHPT1 NUDT2 MRPL40 SEC11C MTX1 C16orf95 IAH1 PIK3R4 EIF5B LIMS2 C6orf136 TCF25 KHK EIF3G SPINK2 MRPS31 RPL31 TIMMDC1 FKBP2 PAM16 CTNNBL1 RPL34 YIF1A RPS19BP1 TRIR PLEKHJ1 SURF1 GAMT BRMS1 PRSS36 NDUFV3 MEA1 VPS51 PRPF31 ABHD14A NANS TOMM7 ENKD1 FAM174C NOP56 KXD1 CNPY3 FUS ANKRD39 IMPDH2 HSPB1 NDUFA13 PABPC1 RPS21 BCL7C RPS11 COX20 EIF3K BCL2L12 ACTL10 MRPL2 SUPV3L1 CBR3 DDX10 RPL6 RNASEH2B RNF31 ZNF784 ZNF836 NME3 MRPL20 CERS4 RETREG3 ATP5PO RPL17 NDUFAF5 PEX10 MVD RPL23 NDUFA6 RPL22L1 SNORC PAGR1 NEK3 WFDC3 FRG1 ATP5PF RPS10 DNAJB2 ENDOG IRF3 SNU13 FTCD PRADC1 SYT15 SFXN4 HRAS EIF3F ATPAF2 FDXR SSBP1 LENG9 GADD45G NME7 TEX264 SSBP4 TUFM POLR2L SH3BGR SWI5 MCCC1 SWSAP1 COX5A ZBTB48 NDUFB5 RPL8 C1orf50 MALSU1 YBEY METTL25 FAAP20 PELP1 NVL LAMTOR1 NAT14 MT3 SLX9 RFXANK THAP7 RHBDD2 OGFR MZT2B DGCR6L TIMM9 RPS13 ARL6IP4 TMA7 METTL5 TMEM138 CLTA RPS18 GNB2 GLI4 SSR2 LDLRAD2 USF1 MYO18A NUP88 SNRPE CENPS-CORT EMC9 KCNE2 SNRNP35 SF3B5 LAMB2 MAP3K11 TBCB ATP5MK MRPS26 AK1 COPE PET100 NPM3 HSPBP1 NCAPH2 MRPS16 NDUFB7 IMMP1L ZNF358 DBNDD2 ETFB GP1BB ABCB6 RRP12 SLC25A3 NOP53 HMBS ARHGAP4 BOLA2B FAU MVB12A RPL13A AP4M1 MCRIP1 JTB ACAT1 RPS3 EARS2 CSKMT SGSM3 NOXO1 MSLN METTL1 SPATA24 DECR1 PRDX2 RPS5 SLX1A SAAL1 BABAM1 MYL11 CCDC28B ZFP62 KLHDC3 WDR74 PEX39 CLDND2 GTF3C1 PES1 PKMYT1 ST7L GUCD1 NOMO3 NT5C SIL1 FIS1 TMEM147 TPGS1 PTOV1 ICAM3 CAMK2B LAGE3 HSD17B10 EIF2AK4 FKBPL CPSF3 RPL10A SPATA32 PRDX5 PARL CHCHD2 DBP ATP5MF NDUFA11 RPSA SLIRP XPNPEP3 NHP2 EBP PRCC OVOL2 MANBAL U2AF1 SMDT1 CCDC88B PCGF1 MRPS21 NAA10 VCF2 MGMT ZNF524 PCCA SENP3 S100A13 TRAP1 COQ6 ELP5 HK1 CARS2 PGLS RPS14 RPS19 MRPL38 NDUFAB1 ALKBH4 VAX2 LSM2 BCAP31 MTG2 BORCS8 RPL29 POMT1 SHARPIN PTGES3L-AARSD1 PHF14 TXN SRM CCT3 ACP6 RAB17 POLR2F ZNF771 MRPL1 RPL19 LAMTOR4 TMEM223 SYMPK RPS27 ZNF837 PRELID1 EIF3L TRMT2A ALDH16A1 ERP29 EIF4EBP3 XPO6 TMED1 PRRC2A CTU2 ACAP1 EIF2B4 RNASEH2C RNPEPL1 HEXD ADAM15 PSMB3 RPS6 PFN4 SARNP PFDN6 EEF1D KARS1 PSMD13 EHMT2 ARMC5 CHD8 NRDE2 RANGRF BANF1 DDX54 SNRNP25 DDX41 SS18L2 CCDC106 ZMAT5 DROSHA HEMK1 TCF15 EIF4E2 RPL27 TSACC UQCR11 MATN4 PIGB SIVA1 COA8 NDUFB10 CCDC107 GMPPA TOMM6 GPAA1 RNFT2 SAP30L WFDC2 PSMC1 DDX39B DNAJC30 MAP2K5 RPL37A KLHDC9 EEF1B2 CALML4 APOM RPS29 SCAND1 COA6 RPL21 PLEKHG2 UTP6 FBXL15 MDM2 XAB2 RBM45 TP53I13 ATP5F1C SPOUT1 SIGIRR NMNAT3 SLC39A4 TRIM28 ACTR10 NUDT1 TGFBR3L EIF4EBP1 CCT4 LSM3 TMEM208 AAMDC AGAP3 CDK5RAP2 RBM8A DNAJC7 UQCR10 ZBTB17 EPHB6 ELP2 MRPL11 FAM120B NDUFS6 NBAS PAXX GTF2IRD1 NDUFA2 POLD2 ZFTRAF1 MRPL9 KCNMA1 TXNDC17 FAHD2B CNPY2 ZNF652 INAFM1 STARD10 PNPLA6 ATP5IF1 SLC27A3 WDR83OS NTHL1 ZNF414 CUTA NAPRT CRNKL1 COQ3 SNRPD1 LKAAEAR1 GPHN NUP93 GGT1 NSUN5 NUBP2 PHB2 COQ8A CENPP FAM120C RPL39L EMC6 POLRMT SPATA33 PTGFRN ZNF317 PPOX DRG1 DDB1 DKKL1 SCFD1 MBLAC1 COA5 GCAT UBE3D NAXE ZNF653 MCTS1 MPST POLR3K SEC61B NUP205 MPG CYP2R1 TYSND1 DDX24 RPL15 MYL12B S1PR2 KLHDC8B DCTN3 ILKAP CD63 SUGP1 HDAC3 DNPH1 ZNF32 RPS15 RPS9 GUSB PQBP1 ZNF511 NDUFB2 DPCD TZMP1 CDADC1 EXOC3L1 RPL5 NDUFAF2 CCDC152 LMAN2 NSMCE4A ZSWIM8 ITGAE NOSIP ELOF1 DGAT1 ATIC NDUFA8 PFDN2 DRAP1 SNF8 MAP1S POLR2H MMS19 JMJD6 RILPL1 RPL26 YPEL3 NDUFB8 RGS10 FAF1 NDUFS4 PSMB10 METTL26 JMJD4 NFU1 RPS23 MRPL14 CHMP4A RPL27A DNAJC19 GFER ZNF580 POLA2 TBCD MACROD1 TSLIG1 ATP5MG AP1M2 TMEM60 EIF3E NME2 CCNH DYM RBM14 TF MKKS DDX49 TBXA2R IMP4 CACNB3 KAT5 ANAPC11 RPL14 HMGCL TRIM6-TRIM34 PRR19 MRPL27 DUS1L ATOX1 RPS27A NR1I3 COX17 DNTTIP1 TMSB10 GALNT8 LRMDA UROS CAPN10 FAM50A POLR2G CCDC159 RPL35A PTH1R APOO TNNI3K SURF2 MIX23 ARMCX6 SCAMP3 HRCT1 ZNRF3 GPHRB FABP6 MIF MRPL30 RECQL4 SOD1 BUD23 POP7 EXOSC8 ZCWPW1 TUBGCP2 TECR HINT2 EDF1 MRPL34 PDHA1 ZNF559 RPL13 LRRC75A NUP214 MAP2K2 DEXI LSM4 TSEN54 TST ZNF347 RPL10 SCRIB CDK2AP2 THADA MOSPD3 PSMB6 CLEC3B KPTN MRPL53 MRPS17 PRR14 RPS16 SMIM7 TMEM81 PPP2R3C ZNG1E PMF1-BGLAP GUK1 MIIP USE1 ANAPC15 RNF25 ZNF581 ALKBH3 DALRD3 RNASEK CXCR5 BOLA3 OCEL1 BOLA2 PSMG4 MAGED4B COMMD6 CCDC124 HIGD2A COASY WDR70 RPL7 ATP5PD CENPM POLR2I MRPL24 COX8A GCHFR RPS20 HEXIM2 RBBP7 SMARCA4 PPCDC CERS5 PSMD4 VPS16 CHCHD10 NDUFA9 TRMT61A PGBD3 VEGFB C3 TRAPPC2L SPAG7 TMEM186 RCC1L SND1 KCNK7 HYI SLC5A2 SAT2 PEX11G MPC2 ZP3 COMTD1 CAPNS1 ALDH3A1 PCED1A TRAPPC5 TXN2 TEDC1 CFAP410 FAM162A CUL9 DDT GCFC2 PUM3 CISD3 RPS17 MRPL23 PPP1R14B ATP5ME SLC27A5 GATD3 TIMM13 NANOS3 RPL37 RPL22 NDUFB9 IFT43 PELI3 AURKC TBL3 RPS7 C15orf61 BOLA1 NOP10 NUP85 UBXN6 MSRB2 GPS1 ARFRP1 SREK1IP1 C11orf68 SELENOH MTFP1 DNAJC4 NAIF1 MRM1 SMG9 EMC4 ZFPL1 HDDC2 TMEM219 RPL26L1 TOP6BL UFSP1 ATP5F1D TNNI3 ITGB1BP1 HGH1 NOPCHAP1 FDX2 PRDX6 EIF6 WDR13 CNFN CIAO2B NACA RPS25 OXLD1 CTU1 MRPS34 ZNHIT2 MTIF3 ECHS1 PPP2R1A FDPS TINF2 ZNF428 CSNK2B RPP30 KIF9 PTTG1 NDUFV1 SMIM26 EGLN2 KLC1 RWDD1 RPL28 RPL12 IDH3B CPSF1 COX4I1 MRPL41 MOV10 SMUG1 NMRAL1 SPATA2L PRDX4 PLEKHH3 DNPEP MRPS24 FBL EXOSC4 PCP2 TAF1D RPL23A CCDC167 SIPA1 SGF29 RIOX1 METTL16 MRPS12 SLC4A2 INTS1 DNLZ UFSP2 CLVS1 ADCK1 RBM42 MRPL22 ZNF688 RPP21 DCTN1 NDUFB11 TADA3 BACC1 ADCK2 DNAJC17 ZNF638 DAD1 RUVBL2 PPAN INAFM2 NGDN COXFA4 NUTM2A IFRD2 NAA38 NFATC4 SUGT1 DNTTIP2 COMMD4 HIGD1B BAD PPP1R7 CHCHD1 CD320 POLR1H HAX1 ELOB FBXW4 OST4 MRPL43 ACAA1 RTN4IP1 ACSF3 ISOC2 ZDHHC4 RBX1 NUDT8 PIEZO1 NSMCE1 CHCHD6 MRPL16 DTX2 B4GALT7 FASTKD1 MRPS33 SELENOO LSM7 IDH3G BUD13 THOC7 ETV2 NENF TMEM42 ABCC10 TTC39C DYRK4 SSU72 SSR4 VTI1B SLC67A1 MICOS10 BCKDHA B3GALT6 SNRPC CCDC12 SYCE1L BSCL2 SNX14 MEPCE INO80C SELENOW TXNDC11 ARL16 SKAP1 DHRS1 MYG1 PTRHD1 IFT27 TMEM14B C6orf52 M6PR WDR25 TMEM120A NOL11 PTDSS2 ATRIP WDR46 ZBTB3 RPL18 ERGIC3 DEGS2 MIA CHD4 RPL39 MRTO4 VIRMA LTO1 SDR39U1 ATP5MC2 SMYD3 ZNF296 COX6A1 ECSIT RAB4B RPL32 CCNQ QTRT1 GSDMD RP9 PTRH2 FLYWCH2 RBP7 KEAP1 CCDC57 NDUFA1 CDC26 MRPS25 TMEM205 HSBP1L1 MRPL54 TALDO1 NT5M MRPL17 POP5 DHRS4 UQCC3 EIF3D SYCE3 RABAC1 UBA52 RBIS ATP5F1A COX6C UQCC6 TTC1 C14orf132 WDR83 C19orf81 TMEM187 TXNRD3 WRAP53 RNF10 RPS8 SNRPD2 ECI1 SERF2 BCS1L PAOX KRTCAP3 RPL24 COX16 ORMDL2 RPA3 C12orf57 SUCLG1 DPP7 BBLN DYNC1H1 POMGNT1 CRLS1 TM7SF2 PNKD LRRC26 CRIP2 RAB24 CEBPZ VPS33B STK32C TEN1 CCDC61 PCBD1 ITPA MRPL46 GATB TAF10 ISCA2 COMMD1 RRP8 STK11 NDUFS5 CEMP1 SFTPD TMEM160 SPNS1 RPS26 UBL5 CISD1 RPL11 HOXB7 NDUFV2 ADD1 KRTCAP2 MYH7B RPL18A FAAH2 TRPT1 RPS3A ATG4D MRPS15 LRP5 HIKESHI GTF3A FAM161B UQCRB RACK1 TIMM10 SCYL1 COX6B1 SART1 ITFG2 NDUFB3 DHRS4L2 CHID1 PTMS ZFPM1 COA4 PLAAT1 IFI27L1 SEC61G SPC24 ISYNA1 SMIM20 ZSWIM7 CHKB DMAC1 NDUFA10 SDHAF1 ARF5 NDUFC2 POLL TMEM109 DUSP23 EIF2B5 AIP SNRPF CNIH3 FAM3A VPS45 ADCK5 INTS10 APRT RPL4 NT5C3B NABP2 UQCRQ RPP25L RTL8C STYXL1 DYNLRB1 EXOSC7 RPL38 DGUOK PFDN4 ERCC1 PEX16 COPS6 RPLP2 PMVK PMFBP1 CDK5RAP1 PHF1 RPL36A RPLP0 TMEM238 ASB13 RPS24 CLTB CKB NDUFAF8 PPIB CCNI2 TMEM258 CHMP2A DTNB PARK7 COX7B UQCC2 ZNF557 RFC2 TSTD1 CYFIP2 CLN3 MECR TFIP11 RPS28 FIBP NCOA6 NUDT22 TREX1 ERMARD LAMTOR5 ATP5F1B STX8 COX7C MRPL48 ACBD6 CHURC1-FNTB DRG2 ASPSCR1 PSMB1 SMIM11 NOC4L SPACA6 PCM1 POLE4 EPS8L1 PGP EVA1C UBR4 COX5B LIN7B C19orf73 PFDN5 ACOT8 RNF181 ATP5MJ APEH MYL6 THOP1 NARF MICOS13 MCAT FXYD4 SNRPG CHLSN BAG6 SDHA PRPF8 GTF2H4 ROM1 NDUFA7 LRSAM1 RNF167 NDUFA12 ASB1 THAP4 ZNF576 FLAD1 TRAPPC12 RPUSD3 SKIC2 PPP2R3B SCRN2 GLRX5 IFI27L2 RFNG GAR1 RPL36 PALB2 CDC34 PSME2 HSD17B8 NME1 ASCL2 MANF TMEM161A TXNL1 REX1BD ZNF467 LCMT1 INKA1 EXOSC5 ZNRD2 MIPEP CDPF1 ZNF805 CLYBL SPIN2B TSR3 SF3B6 ARMC6 CHTF18 PEG10 CINP ELOC KLHDC4 UXT ACTR8 RDM1 MPND ALKBH2 MRPL51 NDUFB6 UBL7 GSTP1 RNASE4 MRPS9 ROMO1 C11orf24 NUDT14 DTYMK MRPL58 MTLN GSTZ1 WDR54 MRPL52 ABHD17A TIMM23 TMEM91 NDUFS7 MYL6B DYNC2I2 UBXN1 ZNF593 VPS28 EIF3C SERGEF DCPS ZNF846 RPLP1 SSNA1 RNF187 RNASET2 NUDT6 B3GAT3 FUOM HAUS8 TMEM52 MRPL55 RBCK1 PPP1R14D MMAB HSBP1 PPP1CA TBCA NDUFC1 DOCK6 GPATCH3 ALKBH7 PLCD1 NDUFS8 SAC3D1 KIF22 C19orf53 MED11 HDGFL2 C1orf35 RPS12 COX14 MRPL4 RBFA C1orf56 ALG9 UFC1 COP1 ZNHIT1 MRPL21 ERCC5 FASTK EBPL DDX56 TFPT C19orf33 HEBP2 VPS11 COPS9 WDR18 PEMT STX5 RBM4 CRLF1 LYRM4 RMC1 MESP1 ZFAND2B SUGP2 PSMB4 RBMX2 PSMB5 RTRAF PRKD2 BUD31 IRGQ FANCG RBM34 ARPC1A TMEM256 SMIM29 DCXR NPRL2 PSMB7 PIN4 EEF1G AVEN MCRIP2 TMEM134 DUSP28 GADD45GIP1
